Paper: PMC7690566
Source: Rummagene, which extracts columns of genes from supplementary tables. Genes are given as human symbols even where the study used another organism, and not in the table's order.

Column: biomedicines-08-00448.nxml--Gene_Locus
Genes (5): CACNA1A, CACNB4, KCNA1, SLC1A3, UBR4
